Paper: PMC3532425
Gene lists read by software from the paper's tables and supplementary files (Rummagene). Names were converted to human gene symbols, whatever the organism studied; row order is not kept.

Column: pone.0053049.s011.xls-Feuil1-GeneSymbola
Caption: (p<0.01) and significant global FST values (p<0.05) were also found for these four genes (**Table S5**)  Results of the XP-EHH, iHS tests, inter-regional FST and global FST for all SNPs located in the linkage disequilibrium block encompassing VKORC1 in East Asia.(XLS)  Click here for additional data file
Genes (14): FBRS BCKDK FBXL19 VKORC1 RNF40 STX1B KAT8 SETD1A STX4 PRSS8 PRR14 SRCAP ZNF668 BCL7C
